Gene lists read by software from the paper's tables and supplementary files (Rummagene). Names were converted to human gene symbols, whatever the organism studied; row order is not kept.

Genes (8): CD14, CD44, PROM1, VCAM1, CXCR4, PTPRC, THY1, CD34
Column: ijn-11-5041.nxml--Marker
Caption: Transcripts encoding endothelial, VIC, VEC, and ECM proteins were investigated using oligonucleotides listed in **Table 3**  Oligonucleotides used for the qPCR analysisMMP2MMP13FBN1EMILIN1COL1A1COL3A1COL4A1TNCCALD1VEGFAGAPDH

Genes (11): COL3A1, MMP13, TNC, CALD1, FBN1, MMP2, EMILIN1, COL4A1, GAPDH, COL1A1, VEGFA
Column: ijn-11-5041.nxml--Abbreviation

Paper: PMC5068475
